Paper: PMC5709591
Gene lists read by software from the paper's tables and supplementary files (Rummagene). Names were converted to human gene symbols, whatever the organism studied; row order is not kept.

Column: e01001-17.nxml--Gene
Caption: Six genes from among those with the statistically most highly significant changes in expression (**Table 2**)  RNA-Seq expression changes in mRNAs of statistical significance (P <0.025) verified by qRT-PCRDSG1IL1BSERPINB3KRT10KDRVTCN1AZGP1GAPDHBeta-actin
Genes (8): KRT10 VTCN1 KDR DSG1 IL1B GAPDH SERPINB3 AZGP1

Column: JVI.01001-17_zjv024173172sd1.xlsx-Sheet1-Supplemental_Table_S1
Caption: Supplemental material
Genes (798): ADAMTS13 CCDC3 PMFBP1 OR51E2 PDCD1LG2 LIMS2 ABCC2 CPVL TMEM151B FREM2 CHST2 PKDREJ SLC4A1 CPA2 DLX2 KLK12 SLURP1 RBP5 RPL10L SLCO4A1 CLCA4 NHLH1 ZNF844 BTNL9 AARD ADGRL2 ALPK2 CGREF1 EPPIN-WFDC6 GARIN1A LRIG1 RHBDL1 OLR1 TEK DLG2 ADAM19 AGBL4 ABCA1 NFKBIZ SMCO3 DGKQ MPP7 CAPSL AHSG MMP3 TNFAIP3 PGBD5 ADM5 SPRR3 GGT1 GDF5 TRPV3 EPHB6 TNFRSF10C WNK2 ZNF316 TAS2R19 S100A9 SCN9A KCNB1 CSF2RB UBXN10 SGPP2 RPTN LRRC7 NEFM ACAP3 ARHGAP30 H1-4 GRID2IP CEACAM5 PADI3 ZAP70 TECPR1 RIPOR2 GOLGA8B FABP3 RPRM TIMP4 PLA2G6 CELF2 MMP1 KRT10 CYP2D7 TMEM220 CACNA2D2 AK8 SLC26A9 GAD1 CDH8 TNNT2 IFIT1 GDPD2 HEYL AJM1 TOGARAM2 TPO BMP3 TMC8 GPR61 OASL ILDR1 KRT2 NEFL SATB1 LMO1 CHI3L1 DAPK1 VTCN1 CYP4F12 ENDOU CIMAP1C HEPHL1 LRMDA KRT1 ZFYVE28 IVL ESR1 CCDC78 CARD11 LY6G6C TBC1D3B MMP9 HOXB3 ITLN1 ABCA10 POU6F2 TTLL10 MAPK8IP2 ATP10B BNIPL TMEM240 SLC26A1 KRT16 ITIH5 DHX58 MUC1 GJC3 RHPN1 ABCA6 LHX4 MAP1LC3A KCNH2 TMPRSS11D LEFTY1 ADAMTS4 PI16 ITIH4 ANTXRL GOLGA8J CYP1B1 FAM25A GRIK1 IFIT3 CMKLR2 CHRNE FGF1 EFNB3 TMPRSS11B H2BC18 MEST CYP4A22 CHAD ACSS1 ANGPT2 IFITM10 DSG4 DQX1 SNCAIP GFRA3 ZDHHC11 SP9 TGM1 GNAO1 CHAT BRDT KIFC2 ANKRD33B SLC26A11 EFHD1 LRRTM4 ETV1 VWF HTR7 ITGB1BP2 TMEM178A ANO9 COL3A1 FBXW10 GABBR1 SPINK5 SERPINF1 SERPINB11 RGS11 MRAS MCF2 ADAMTSL1 CLDN10 SLC7A7 CASTOR2 PDIA2 ADORA2A RRAD RNLS CFAP52 IL36G GJB2 SHC4 DCDC1 TCHH GOLGA8A FCRLB NEIL1 ZNF239 DPT SYT14 SRCIN1 APOBEC3B SLC40A1 SLC9A3 PLA2G2A BSN CATSPERG VWA7 CYP24A1 SCGB1A1 SERPINA3 TAS2R4 SEMA5A OLFM4 TOMM20L HGF FBXW12 HMGN5 CYP4A11 SHISA6 SPRR2D ABCA9 FXYD6 VCAM1 DIP2C OPRL1 GPR15LG PRR22 SERPINB4 OR2B6 MESP1 SPRR2G DCST1 GABRE CYP3A5 MDH1B FLG2 SPATA6 LDHD ATP12A MAFB SERPINB12 KRT36 SERPINB3 RIPOR3 KANK4 BMP6 KLHL6 JHY ATP1A2 NKAIN1 PADI1 CYP2W1 COXFA4L3 PLEKHN1 CYP4F3 EOMES POU5F1B CXCL12 MOGAT2 ID2 PSMB9 CES3 KIF5C CDHR1 CYS1 SLC25A45 CLDN11 MMP10 HSD17B2 CES2 CHRM3 KYNU DSC1 VEPH1 GNAZ NWD2 KCTD14 NFASC HSF4 GAB2 CLDN17 CR1 EREG NAALADL1 SLC12A6 AMT EPHX3 ACOT1 ZNF862 WNT11 RNF224 C1S ART3 ZNF117 RHD LRRC32 CLU KDR ATP6V0D2 COL5A3 H3C2 RASGRF2 MNMIP1 ALPL RAPGEF4 INHBB DENND6B SPINK7 NIBAN1 RNASE1 FMO4 APCS TOM1L2 TLX2 MAT1A FMO5 PSORS1C2 KRT6C CCDC40 DNAH1 SLC4A4 ZNF843 MXRA8 WFDC5 GKN1 GJB1 NNAT LRRC10B PIPOX RARRES1 SPRR1A TLCD3B UFSP1 CMPK2 CLEC7A RASGEF1A KRT24 PNMA2 SPACA6 TNFRSF25 SPRR2E TEKTIP1 IL22RA2 SORBS2 PLAAT4 LENG8 HS3ST3A1 DCST2 PPP1R16B NHSL2 TMSB15B CHSY3 RDH12 STX1B FSTL4 PTPN14 CFAP96 DOCK3 MAPRE3 BGN RIC3 MRAP2 PILRA NCF2 MPP2 KRT12 ADAMTS14 FAM25C NGFR GNRHR KIF26B DUOX2 AZGP1 IL1B SLC6A17 VIPR2 ALOX15B THEM5 GKAP1 MUC3A MUC4 KCNK2 GALNT5 DLX5 TLR7 TMEFF2 CDH18 YIPF7 WFDC2 ALOXE3 RIMS3 ANKRD1 IFIT2 MYOM3 TTLL3 TLCD2 NTRK2 SCX CLXN ABHD12B STAG3 SDK2 GRIN3A NLRP3 BOC TESC GDA LMOD3 ZBED6 S1PR3 MYOZ3 MYO3B LY6G5C MMP16 ACHE LIN7B IGSF1 AADAC CCDC13 LRRC26 S100A1 PROM1 CDKL5 WNT2B HUS1B CYP2C18 NTRK3 KRT6B IL1A SLC10A6 TSSK3 PLEKHB1 SLC18A3 FSCN2 SLC28A3 SLAMF7 KIF21B SPRR1B ANKRD30BL LCN2 APBB3 TEX22 TTC22 POU3F1 CDH16 SLC27A6 ALOX12B ZBTB37 NOVA1 DENND2D APLN C16orf54 APOL3 TEX19 PLXNB3 PROC IL36B CCL28 PTGER2 H2BC13 TMT1B PGLYRP3 PCDHA12 PLEKHG5 CAPN14 S100A8 GRIN3B CXCR6 MARCKSL1 CFAP107 NRN1 SHE CLPSL2 WDR72 IDO2 HRNR ADGRB2 C1QTNF12 MFAP4 HLA-DMA TMPRSS11A KLHL17 GBP6 PLLP NLGN4Y SEMG2 RGL4 WNT3A PGAM2 ALOX5AP HOXB7 SULT1E1 FAM167A SERPINF2 ROS1 CSMD3 GRB10 MMP13 IYD RTP4 ZCCHC18 PSG8 LY6G5B PID1 PABPC1L LYNX1 PIK3C2G RERG FBP1 SIX1 NCF1 LMNTD2 CAMK2A OR1F1 GLI4 HSPB3 CCDC88B FOLR3 CAPN3 EPPIN LRRC75B SLFNL1 PRUNE2 GLI2 MAMDC4 ENGASE ECM1 SLC49A3 BTBD19 KLHL31 ODAPH S100A12 KCND3 MYO1G PGLYRP4 NBEAL2 ZBTB41 TMEM184A TMPRSS11F UNC5C CD180 MAP7D2 CPB1 JMJD7-PLA2G4B SAP25 KRT20 CNIH3 PTPRN2 CPED1 ZNF736 RAB19 CUL9 VN1R1 ASPRV1 SPOCK3 ITGA10 CHDH NT5M CYP1A1 ASIC3 HTRA3 KCNAB3 ANKRD35 VSIG8 GAST CYP27C1 SLC67A1 SHOX2 SLC22A23 H2AC16 UNC79 GATA4 IRF1 LMF1 SPRR2B CPNE7 FGF2 CAMK2B SPINK6 KLRG1 PRDM1 PAQR6 SLAMF8 SPDYE1 FNDC11 WHRN CYP4F2 BMP4 VCAN GATA6 IDUA STARD13 IL3RA ASPN SH2D2A CX3CL1 C5orf46 COL2A1 SPRR2A SCN4B PLAC9 HNMT CCDC69 FBXL8 RASSF4 RGS16 QRFP TENM2 CTCFL SEMA6C D2HGDH SUN3 FBXW10B IFI44 OSCAR GLB1L2 CLDN24 PLA2G4B SNED1 PERM1 PDK4 WFIKKN1 FOXL2 MYO7B C11orf86 ZNF837 NEURL1 FOXC2 TET3 C17orf107 MGP ELN SEC31B CYP4F8 PCDH9 LAT CD6 GNG11 PNCK KRT17 IL36RN KRT8 ART4 SCN3B LMO2 DMBT1 EVPLL GRIP2 NR2E3 MMP23B LAMB3 GNLY SULT1C4 NRG2 GREM1 CDNF SPATA31G1 PGGHG THBS3 MAPK15 ADAMTSL4 FLG RASSF5 GLDC SUSD3 MASP2 MIOX FAM3D EGR2 STXBP6 RNF222 GPR78 C15orf62 FBXO39 IGF2BP1 PRKG1 PPP1R3C GUCY1B1 TSSK4 CREB5 TMEM139 DSG1 PLA2G4E ATP1A4 C20orf204 UPK1A GJD3 CSF1 UPB1 PYHIN1 SPOCD1 DISC1 XYLT1 UPK3B TMPRSS11E SYNE1 THSD7A GABRP NCOR2 AMZ1 REL FOXN1 XKRX SHC3 TRPM1 VNN2 DOCK8 CPZ A2ML1 SCARF2 GCNT4 CD8B GULP1 PELI2 RBFOX3 CRNN IFIT5 VIM RSPH4A ABCA12 SRPK3 ISM2 MYLK4 ZBTB32 CPM CCDC152 FABP4 CBARP LRRK2 SMIM5 PKDCC NYAP1 SPTBN5 TLN2 BAMBI STC1 ACSL5 S100A3 DIO1 ZBTB7C CD74 GLTP COL11A1 LTC4S PCSK4 MST1 FAM25G PLIN4 SMIM24 ATP6V1G2 ANPEP ALS2CL FRMD3 ASIC4 SLC13A2 EPCAM RET CCL20 CLDN3 CYP4F11 KCNS2 WFDC12 PCDHB13 DISP3 ABLIM2 ADH7 AGER PPP1R1B ERVW-1 NEGR1 SCN5A ENTPD3 IFNK H1-5 PCDHB14 MVB12B S100A7A LZTS1 KCNG2 SH3BGRL ROPN1L
